Source: Rummagene, which extracts columns of genes from supplementary tables. Genes are given as human symbols even where the study used another organism, and not in the table's order.

Genes (10): GLYAT FBN2 QPCT SERPINA1 MPG TSHZ1 DOCK11 UGT8 GAA ATM
Column: 13071_2019_Article_3803.nxml--Wild-type
Caption: 50% in both populations, including L333F (eastern, 77.7%; western, 85.4%), D384G (eastern, 100%; western, 9**2**)  Nucleotide and amino acid changes of pvdbp-II among Myanmar isolatesAAAAGGCTTAATCGCGATGAAAAGCGTATATTATGGATCCCACAAACGGCTGTC

Paper: PMC6864963
